Paper: PMC1382208
Gene lists read by software from the paper's tables and supplementary files (Rummagene). Names were converted to human gene symbols, whatever the organism studied; row order is not kept.

Column: 1471-2164-7-15.nxml--Gene
Caption: to the insertion or deletion of codons in the corresponding open reading frames (Table **1**)  Cancer genes with codons inserted/deleted in chimpanzee. Summary of chimpanzee cancer genes showing inserted/deleted codons with respect to the human sequence. The number of inserted/deleted codons, the amino acid change and whether the insertion/deletion occurred in trinucleotide expanded regions is shown. The status of this codon in human is also indicatedCodons inserted in chimpanzeeCCNE1FANCCFGFR1HOXD11HSPCA1MLLT2MLLT3MN1PMLCodons inserted in humanAF15Q14ASPSCR1ATF1DEKDINGEP300LMO2MYST4NUMA1SMOZNF384
Genes (19): RNF2 KAT6B AFF1 DEK LMO2 PML FANCC FGFR1 KNL1 ZNF384 ATF1 NUMA1 CCNE1 HOXD11 MN1 ASPSCR1 EP300 MLLT3 SMO

Column: 1471-2164-7-15-S1.xls-Sheet1-Supplementary_Table_1_Human_and_chimpanzee_cancer_genes_comparison_Gene_name_accession_numbers_chromosomal_location_and_the_percentage_of; 1471-2164-7-15-S1.xls-Sheet1-Unnamed_4
Caption: cancer genes to the chimpanzee genome and identified and analyzed the orthologous genes (see **Additional data file 1**)  Additional data file 1Human and chimpanzee cancer genes comparison. This file contains the complete list of human and chimpanzee cancer genes, and comparison at the nucleotide and protein level  Click here for file
Genes (317): RECQL4 PAX7 MRE11 MAML2 TFG GPHN REL TP53 LASP1 NRAS NUP214 LMO2 CHN1 FANCE MSH2 BTG1 NTRK3 PBX1 TAL1 BCL6 BMPR1A TPM4 PTPN13 FGFR1 FLT4 CCNE1 MUTYH PLK1 MAP2K4 WRN RUNX1 APC HIP1 BIRC3 NACA CBFA2T3 ERG BCL11B BCR FANCG TAF15 GNAS FOXO1 RAD51B MLLT10 PTPRT MYH11 KAT6A GATA1 RFC2 EPS15 SFPQ ERBB2 NCOA2 SMARCB1 WT1 TOP1 CHEK2 HUS1 FOXO4 OLIG2 FOXO3 TCL1A EXT2 BCL9 MYC PTEN PAX3 GMPS NF1 NUTM1 SS18 SDHC XPC SSX4 PIM1 NUP98 HOXD13 CCNB1IP1 MN1 BCL10 HOXD11 TRIM24 TSC2 BIRC5 FANCA PATZ1 MLF1 LPP TERT CIITA TFE3 FANCD2 SS18L1 FGFR3 ETV6 BUB1 EXT1 NTRK1 CCND1 CEBPA SMO SMAD4 RABEP1 ELL AFF3 H4C9 MLLT1 VHL HOXA13 HIC1 EGFR XPA PTPRF MYCN SBDS MECOM COX6C CRTC1 RAD9A FBXW7 CDK4 RFC5 CHIC2 PMS2 NUMA1 FLT3 PON1 PTPN3 ABL1 MALT1 ATR PRKDC MEN1 KNTC1 DDX10 HMGA2 HLF KIT BRCA2 ERCC4 PAX8 BCL7A KAT6B TCF3 FLI1 MYCL RPL22 RARA PTPN11 STK11 BCL2 TRIM33 ARNT GOLGA5 NSD3 ZBTB16 CBFB TERF2 JAK2 MET TPR CDH1 FGFR2 TEC CDX2 CBL AURKA AFF1 TFPT SET MDM2 ATM ATF1 CTNNB1 BRD4 ATIC FSTL3 LHFPL6 NOTCH1 LCP1 RFC3 SDHD PPARG PML DNMT3B ALK TAL2 RHOH FNBP1 PTPRG TFEB AKT2 FAS LYL1 ERCC5 LCK KNL1 ERCC2 EWSR1 RAD1 HNF1A TCF12 HSP90AB1 NF2 TSHR MSN E2F1 CHEK1 AFDN PCM1 TFRC WAS KMT2A PIK3CA TSC1 SSX1 PRCC CREBBP CYLD ABL2 FIP1L1 CDC73 MAD2L1 BRAF RNF213 BCL3 HRAS CEP43 ABI1 ERCC3 FANCF KRAS BLM RB1 HOXA11 IL21R COL1A1 PRRX1 PDGFB ASPSCR1 BRCA1 RAD17 CDKN1B TPM3 PRKAR1A NSD1 TLX1 ACSL6 PDGFRA GPC3 BCL11A PAX5 BUB1B FH FUS RAP1GDS1 TET1 TLX3 POU2AF1 EIF4A2 FCRL4 MTHFR FANCC FEV PICALM SEPTIN5 TTK SSX2 NPM1 MLH1 DEK HOXA9 PTPN14 TRIP11 ARHGEF12 MLLT3 EP300 PTTG1 MLLT11 KLF6 LMO1 CDK2 PSIP1 ZNF384 ETV4 CCDC6 DDIT3 PDGFRB NCOA4 DDB2 RET MLLT6 ETV1 RNF2 RUNX1T1 ERC1 ARHGAP26 PMS1 ZMYM2 HSP90AA1 GAS7 CLTC HOXC13 IKZF1 ZW10 NR4A3 SH3GL1 PTCH1 RAD9B IRF4 MYH9 SUFU MSH6 CCNL1 SDHB RFC4
